Paper: PMC8253097
Source: Rummagene, which extracts columns of genes from supplementary tables. Genes are given as human symbols even where the study used another organism, and not in the table's order.

Column: MOL2-15-1882-s005.xlsx-Suppl_6-Gene_name; MOL2-15-1882-s005.xlsx-Suppl_13-Unnamed_0
Caption: cancer cells (at least 70%). Patient and tumour characteristics can be found in Tables **S1,S2**  Table S1. Clinical information of bladder urothelial cell carcinoma patients from the Nijmegen cohort used in microarray analysis. Table S2. Clinical information from bladder urothelial cell carcinoma patients used in RT‐qPCR analysis. Table S3. Primer sequences for real‐time semi‐quantitative (RT)‐qPCR analysis. Table S4. Primer sequences for glycine repeat and gene copy number analysis. Table S5. siRNA sequences. Table S6. Transcript expression data from muscle‐invasive bladder cancer cases from the TCGA database. Table S7. Clinical information of muscle invasive bladder cancer patients, from publically available TCGA used for in silico analysis. Table S8. RT‐qPCR Cp values from bladder urothelial cell carcinoma and non‐malignant urothelium tissue samples. Table S9. Transcriptome profile after Enzalutamide treatment or siRNA‐mediated AR knockdown of androgen‐treated UM‐UC‐3‐AR cells. Table S10. Microarray expression values of AR and 265 androgen‐AR responsive genes (identified in UM‐UC‐3‐AR) in 97 bladder urothelial cell carcinoma patients from the Nijmegen cohort. Table S11. Median expression (log2) of AR and 266 androgen‐responsive genes (identified in UM‐UC‐3‐AR) in 97 bladder urothelial cell carcinoma (UCC) patients from the Nijmegen cohort (microarray data set). Table S12. Spearman correlation coefficient from subset of androgen‐responsive genes correlating with AR in bladder urothelial cell carcinoma patients from the Nijmegen cohort (microarray data set). Table S13. Median expression (log2) of AR and 254 androgen‐responsive genes (identified in UM‐UC‐3‐AR) in 408 muscle invasive bladder cancer patients, from the TCGA cohort. Table S14. Spearman correlation coefficient from subset of androgen‐responsive genes correlating with AR in MIBC patients from TCGA  Click here for additional data file
Genes (254): ABL2, ABLIM3, ADAM9, ADAMTS14, AFAP1L1, AFAP1L2, AGFG2, ANGPTL4, ANKRD50, APBB2, AR, ARHGAP31, ARID5B, ARRB1, ARRDC1, ARSJ, ATE1, ATF7IP, ATP1A1, ATP8B1, B2M, B3GNT5, BCL6, BMP2K, BOD1, BRI3BP, BST2, CACNG4, CAMK1D, CAV2, CBX5, CD47, CD82, CDK6, CHST3, CLU, COL18A1, COXFA4L3, CRK, CST3, CTSD, CUEDC1, CXADR, CYP4F12, CYP4F22, DCBLD1, DDAH1, DENND5B, DHCR7, DLG1, DNAJB11, DUSP1, EEF1A2, EHD2, EIF2AK2, EML4, EMP1, EPAS1, EPB41L1, ERMP1, ETNK2, FADS1, FADS2, FADS3, FGD4, FGD6, FHL1, FKBP5, FMN1, FOXL1, FOXO1, FTH1, FZD8, G3BP2, GADD45B, GATC, GCH1, GLI3, GM2A, GPSM2, GREB1, GSR, HCN2, HDAC9, HERC6, HEY1, HIP1R, HIVEP2, HLA-B, HR, HSPB1, IFI16, IFI27, IFI6, IFIH1, IGFBP2, IL11, IL1R1, ITPRIP, KCNIP3, KIAA1217, KLF9, KLHL4, KSR1, KSR2, LAT2, LDHA, LDLRAD3, LGALS3BP, LPCAT1, LRCH1, LRRC8A, MAGEA4, MAP3K14, MAP3K5, MAP3K6, MAPK8IP1, MAT2A, MBTPS1, MFSD2A, MICAL2, MLXIP, MMP16, MRFAP1, MSRB3, MT1X, MTHFD2, MTOR, MYBL1, NAMPT, NAV2, NDRG1, NFIB, NFKBIA, NHS, NNMT, NPTN, NPTXR, NRSN2, NTSR1, NUCKS1, OAS1, OCRL, OSTC, P4HA2, P4HA3, PACSIN2, PADI3, PANX1, PDGFC, PDK4, PDLIM1, PDZD2, PGM2L1, PHKA1, PIP4K2A, PLAU, PLOD1, PODXL, PPP1R3C, PPP2CB, PPP3CB, PPT1, PRKCH, PROS1, PRPSAP2, PSME3, PTDSS1, PTPN9, PTPRJ, PYGB, PYGL, QSOX1, RASA3, RASAL3, RASSF2, RAVER2, RBPJ, REEP6, RERE, RHOBTB2, RIMS3, RIMS4, RIN2, RNF24, ROBO4, RPA1, RPS6KA2, RRAS, RTN4RL1, RTTN, SAT1, SBDS, SBNO1, SEC14L2, SEMA3C, SEMA3F, SFRP1, SFXN5, SH3RF3, SLC15A2, SLC19A2, SLC1A3, SLC22A15, SLC25A1, SLC35F2, SLC39A14, SLC4A8, SLPI, SMAD3, SMAP1, SOCS6, SORT1, SPAG4, SRGN, STAT1, STX11, SYBU, SYNJ2, SYNM, TBC1D8, TEX2, TFAP2A, TFCP2L1, TIMP2, TIPARP, TLCD1, TMEM156, TMEM45A, TMEM65, TMT1B, TNFRSF10D, TNK2, TOMM20, TPM2, TPRG1L, TRIM9, TRNP1, TSC22D3, TSKU, TXLNA, TXNRD1, UNC5B, VASP, VEZF1, WDR1, WDR47, WNT5B, ZEB1, ZFAND5, ZHX3, ZKSCAN2, ZNF217, ZNF83

Column: MOL2-15-1882-s005.xlsx-Suppl_9-Gene_name
Genes (276): ABL2, ABLIM3, ACP7, ADAM9, ADAMTS14, ADGRB2, AFAP1L1, AFAP1L2, AGFG2, ANGPTL4, ANKRD50, APBB2, AR, ARHGAP31, ARID5B, ARRB1, ARRDC1, ARSJ, ATE1, ATF7IP, ATP1A1, ATP8B1, B2M, B3GNT5, BABAM2, BCL6, BMP2K, BOD1, BRI3BP, BST2, CACNG4, CAMK1D, CAV2, CBX5, CD47, CD82, CDK6, CHST3, CLU, COL18A1, COLGALT1, COXFA4L3, CRK, CST3, CTSD, CUEDC1, CXADR, CXCL8, CYP4F12, CYP4F22, DCBLD1, DDAH1, DENND5B, DEPP1, DHCR7, DLG1, DNAJB11, DUSP1, EEF1A2, EHD2, EIF2AK2, EML4, EMP1, EPAS1, EPB41L1, ERMP1, ETNK2, FAAP100, FADS1, FADS2, FADS3, FAM222B, FGD4, FGD6, FHL1, FKBP5, FMN1, FOXL1, FOXO1, FTH1, FZD8, G3BP2, GADD45B, GATC, GCH1, GLI3, GM2A, GPSM2, GREB1, GSR, HCN2, HDAC9, HERC6, HEY1, HILPDA, HIP1R, HIVEP2, HLA-B, HR, HSPB1, IFI16, IFI27, IFI6, IFIH1, IGFBP2, IL11, IL1R1, ITPRIP, KCNIP3, KIAA1217, KLF9, KLHL4, KSR1, KSR2, LAT2, LDHA, LDLRAD3, LDLRAD4, LGALS3BP, LPCAT1, LRCH1, LRRC8A, MAGEA4, MAP3K14, MAP3K5, MAP3K6, MAPK8IP1, MAT2A, MBTPS1, MFSD2A, MICAL2, MLXIP, MMP16, MRFAP1, MSRB3, MT1X, MTHFD2, MTOR, MYBL1, MYCL, MYORG, NAMPT, NAV2, NCR3LG1, NDRG1, NFIB, NFKBIA, NHS, NNMT, NPTN, NPTXR, NRSN2, NSG1, NTSR1, NUCKS1, OAS1, OCRL, OSTC, P4HA2, P4HA3, PACSIN2, PADI3, PANX1, PDGFC, PDK4, PDLIM1, PDZD2, PGM2L1, PHKA1, PIP4K2A, PLAU, PLOD1, PODXL, PPP1R3C, PPP2CB, PPP3CB, PPT1, PRKCH, PROS1, PRPSAP2, PSME3, PTDSS1, PTPN9, PTPRJ, PXYLP1, PYGB, PYGL, QSOX1, RASA3, RASAL3, RASSF2, RAVER2, RBFOX2, RBPJ, REEP6, RERE, RHOBTB2, RIMS3, RIMS4, RIN2, RNF24, ROBO4, RPA1, RPS6KA2, RRAS, RTN4RL1, RTTN, SAT1, SBDS, SBNO1, SEC14L2, SEMA3C, SEMA3F, SFRP1, SFXN5, SH3RF3, SLC15A2, SLC19A2, SLC1A3, SLC22A15, SLC25A1, SLC35F2, SLC39A14, SLC4A8, SLPI, SMAD3, SMAP1, SOCS6, SORT1, SPAG4, SQOR, SRGN, SRPRA, STAT1, STX11, SYBU, SYNE3, SYNJ2, SYNM, TBC1D8, TEX2, TFAP2A, TFCP2L1, TIMP2, TIPARP, TLCD1, TMEM156, TMEM45A, TMEM65, TMT1B, TNFRSF10D, TNK2, TOMM20, TPM2, TPRG1L, TRIM9, TRNP1, TSC22D3, TSKU, TUBB4A, TXLNA, TXNRD1, UNC5B, URI1, VASP, VEZF1, WDR1, WDR47, WNT5B, ZEB1, ZFAND5, ZFP69B, ZHX3, ZKSCAN2, ZNF217, ZNF83

Column: MOL2-15-1882-s005.xlsx-Suppl_10-Gene_name
Genes (260): ABL2, ABLIM3, ADAM9, ADAMTS14, ADGRB2, AFAP1L1, AFAP1L2, AGFG2, ANGPTL4, ANKRD50, APBB2, AR, ARRB1, ARRDC1, ARSJ, ATE1, ATF7IP, ATP1A1, ATP8B1, B2M, B3GNT5, BCL6, BMP2K, BOD1, BRI3BP, BST2, CACNG4, CAMK1D, CAV2, CBX5, CD47, CD82, CDK6, CHST3, CLU, COL18A1, COLGALT1, COXFA4L3, CRK, CST3, CTSD, CUEDC1, CXADR, CXCL8, CYP4F12, CYP4F22, DCBLD1, DDAH1, DENND5B, DEPP1, DHCR7, DLG1, DNAJB11, DUSP1, EEF1A2, EHD2, EIF2AK2, EML4, EMP1, EPAS1, EPB41L1, ETNK2, FADS1, FADS2, FADS3, FGD4, FGD6, FHL1, FKBP5, FOXL1, FOXO1, FTH1, FZD8, G3BP2, GADD45B, GATC, GCH1, GLI3, GM2A, GREB1, GSR, HCN2, HDAC9, HERC6, HEY1, HILPDA, HIP1R, HIVEP2, HLA-B, HR, HSPB1, IFI16, IFI27, IFI6, IFIH1, IGFBP2, IL11, IL1R1, ITPRIP, KCNIP3, KIAA1217, KLF9, KLHL4, KSR2, LAT2, LDHA, LDLRAD3, LDLRAD4, LGALS3BP, LPCAT1, LRCH1, LRRC8A, MAGEA4, MAP3K14, MAP3K5, MAP3K6, MAPK8IP1, MAT2A, MBTPS1, MFSD2A, MICAL2, MLXIP, MMP16, MRFAP1, MSRB3, MT1X, MTHFD2, MTOR, MYCL, NAMPT, NAV2, NDRG1, NFIB, NFKBIA, NHS, NNMT, NPTN, NPTXR, NRSN2, NSG1, NTSR1, NUCKS1, OAS1, OCRL, OSTC, P4HA2, P4HA3, PACSIN2, PADI3, PANX1, PDGFC, PDK4, PDLIM1, PDZD2, PGM2L1, PHKA1, PIP4K2A, PLAU, PLOD1, PODXL, PPP1R3C, PPP2CB, PPP3CB, PPT1, PRKCH, PROS1, PRPSAP2, PSME3, PTDSS1, PTPN9, PTPRJ, PXYLP1, PYGB, PYGL, QSOX1, RASA3, RASAL3, RASSF2, RAVER2, RBFOX2, RBPJ, REEP6, RERE, RHOBTB2, RIMS3, RIMS4, RIN2, RNF24, ROBO4, RPA1, RPS6KA2, RRAS, RTN4RL1, RTTN, SAT1, SBDS, SBNO1, SEC14L2, SEMA3C, SEMA3F, SFRP1, SFXN5, SLC15A2, SLC19A2, SLC1A3, SLC22A15, SLC25A1, SLC35F2, SLC39A14, SLC4A8, SLPI, SMAD3, SMAP1, SOCS6, SORT1, SPAG4, SQOR, SRGN, SRPRA, STAT1, STX11, SYBU, SYNE3, SYNJ2, SYNM, TBC1D8, TEX2, TFAP2A, TFCP2L1, TIMP2, TIPARP, TLCD1, TMEM156, TMEM45A, TMEM65, TMT1B, TNFRSF10D, TNK2, TOMM20, TPM2, TPRG1L, TRIM9, TRNP1, TSC22D3, TSKU, TUBB4A, TXLNA, TXNRD1, UNC5B, URI1, VASP, VEZF1, WDR1, WDR47, WNT5B, ZEB1, ZFAND5, ZHX3, ZNF217, ZNF83

Column: MOL2-15-1882-s005.xlsx-Suppl_11-Unnamed_0
Genes (265): ABL2, ABLIM3, ACP7, ADAM9, ADAMTS14, ADGRB2, AFAP1L1, AFAP1L2, AGFG2, ANGPTL4, ANKRD50, APBB2, AR, ARRB1, ARRDC1, ARSJ, ATE1, ATF7IP, ATP1A1, ATP8B1, B2M, B3GNT5, BABAM2, BCL6, BMP2K, BOD1, BRI3BP, BST2, CACNG4, CAMK1D, CAV2, CBX5, CD47, CD82, CDK6, CHST3, CLU, COL18A1, COLGALT1, COXFA4L3, CRK, CST3, CTSD, CUEDC1, CXADR, CXCL8, CYP4F12, CYP4F22, DCBLD1, DDAH1, DENND5B, DEPP1, DHCR7, DLG1, DNAJB11, DUSP1, EEF1A2, EHD2, EIF2AK2, EML4, EMP1, EPAS1, EPB41L1, ETNK2, FAAP100, FADS1, FADS2, FADS3, FAM222B, FGD4, FGD6, FHL1, FKBP5, FOXL1, FOXO1, FTH1, FZD8, G3BP2, GADD45B, GATC, GCH1, GLI3, GM2A, GREB1, GSR, HCN2, HDAC9, HERC6, HEY1, HILPDA, HIP1R, HIVEP2, HLA-B, HR, HSPB1, IFI16, IFI27, IFI6, IFIH1, IGFBP2, IL11, IL1R1, ITPRIP, KCNIP3, KIAA1217, KLF9, KLHL4, KSR2, LAT2, LDHA, LDLRAD3, LDLRAD4, LGALS3BP, LPCAT1, LRCH1, LRRC8A, MAGEA4, MAP3K14, MAP3K5, MAP3K6, MAPK8IP1, MAT2A, MBTPS1, MFSD2A, MICAL2, MLXIP, MMP16, MRFAP1, MSRB3, MT1X, MTHFD2, MTOR, MYCL, NAMPT, NAV2, NDRG1, NFIB, NFKBIA, NHS, NNMT, NPTN, NPTXR, NRSN2, NSG1, NTSR1, NUCKS1, OAS1, OCRL, OSTC, P4HA2, P4HA3, PACSIN2, PADI3, PANX1, PDGFC, PDK4, PDLIM1, PDZD2, PGM2L1, PHKA1, PIP4K2A, PLAU, PLOD1, PODXL, PPP1R3C, PPP2CB, PPP3CB, PPT1, PRKCH, PROS1, PRPSAP2, PSME3, PTDSS1, PTPN9, PTPRJ, PXYLP1, PYGB, PYGL, QSOX1, RASA3, RASAL3, RASSF2, RAVER2, RBFOX2, RBPJ, REEP6, RERE, RHOBTB2, RIMS3, RIMS4, RIN2, RNF24, ROBO4, RPA1, RPS6KA2, RRAS, RTN4RL1, RTTN, SAT1, SBDS, SBNO1, SEC14L2, SEMA3C, SEMA3F, SFRP1, SFXN5, SLC15A2, SLC19A2, SLC1A3, SLC22A15, SLC25A1, SLC35F2, SLC39A14, SLC4A8, SLPI, SMAD3, SMAP1, SOCS6, SORT1, SPAG4, SQOR, SRGN, SRPRA, STAT1, STX11, SYBU, SYNE3, SYNJ2, SYNM, TBC1D8, TEX2, TFAP2A, TFCP2L1, TIMP2, TIPARP, TLCD1, TMEM156, TMEM45A, TMEM65, TMT1B, TNFRSF10D, TNK2, TOMM20, TPM2, TPRG1L, TRIM9, TRNP1, TSC22D3, TSKU, TUBB4A, TXLNA, TXNRD1, UNC5B, URI1, VASP, VEZF1, WDR1, WDR47, WNT5B, ZEB1, ZFAND5, ZFP69B, ZHX3, ZNF217, ZNF83

Column: MOL2-15-1882-s005.xlsx-Suppl_12-Gene_name
Genes (16): ABL2, ACP7, AFAP1L2, AR, COXFA4L3, CYP4F12, CYP4F22, EMP1, FGD6, NSG1, PLAU, PPP1R3C, REEP6, RERE, TFCP2L1, TMEM65

Column: MOL2-15-1882-s005.xlsx-Suppl_14-Gene_name
Genes (11): AR, ATE1, CYP4F12, GSR, PLAU, PPP1R3C, PTPN9, RERE, SLC19A2, VEZF1, ZNF217
